Paper: PMC10994001
Source: Rummagene, which extracts columns of genes from supplementary tables. Genes are given as human symbols even where the study used another organism, and not in the table's order.

Column: CLT2-14-e12350.nxml-TABLE_1-Protein; CLT2-14-e12350.nxml-TABLE_2-Protein; CLT2-14-e12350-s002.pdf-0-Protein
Genes (11): TNFAIP3, IL6R, TLR1, IL33R, ERBB3, IL1R1, LAYN, IL36R, ITPKA, LRP11, KYNU

Column: CLT2-14-e12350-s001.pdf-0-Protein
Genes (21): CNTFR, C1QC, LILRA2, PLXNC1, NCAM1, CPQ, CLSTN2, SEZ6L, VEGFA, CBLN1, ADAMTSL1, TMEM132D, KNG1, GLTPD2, CLSTN1, FAM3B, CHIT1, THBS2, FJX1, CXCL12, LUM
